Paper: PMC6295329
Gene lists read by software from the paper's tables and supplementary files (Rummagene). Names were converted to human gene symbols, whatever the organism studied; row order is not kept.

Column: peerj-06-6121-s004.docx-0-Species_Gene
Caption: known gecko lizards. Common start codons of protein-coding genes were ATG, ATA, and GTG (**Table S2**)  Usage of initial and termination codons in five Cyrtodactylus species  Click here for additional data file
Genes (13): MT-ATP8 MT-ND3 MT-CO3 MT-CO2 MT-ATP6 MT-CO1 MT-ND4L MT-ND2 MT-ND1 MT-CYB MT-ND4 MT-ND6 MT-ND5
